Paper: PMC12683800
Gene lists read by software from the paper's tables and supplementary files (Rummagene). Names were converted to human gene symbols, whatever the organism studied; row order is not kept.

Column: 40104_2025_1310_MOESM1_ESM.docx-3-Antibody
Genes (7): MUC2, TLR4, MYD88, FFAR2, FFAR3, TJP1, HCAR2
